Source: Rummagene, which extracts columns of genes from supplementary tables. Genes are given as human symbols even where the study used another organism, and not in the table's order.

Genes (7): PDCL3, MYLK, MYH11, ACTG2, MYL9, LMOD1, ATP2B4
Column: v1.xml-Table_1-Gene

Paper: PMC13798287
